Paper: PMC2699257
Source: Rummagene, which extracts columns of genes from supplementary tables. Genes are given as human symbols even where the study used another organism, and not in the table's order.

Column: v1.xml-Table_1-Gene
Genes (18): ALOX15, BMP2, CALCR, CASR, COL1A1, COMT, CYP1A1, ESR1, FRZB, GSTP1, LRP5, MMP1, MMP13, MMP2, MTHFR, PPARA, PRL, RUNX2
